Paper: PMC7820281 (part 2 of 2)
Gene lists read by software from the paper's tables and supplementary files (Rummagene). Names were converted to human gene symbols, whatever the organism studied; row order is not kept.

Column: 41467_2020_20847_MOESM14_ESM.xlsx-data-Unnamed_5
Caption: 7.8% (95% CI = [5.9%, 9.6%]), nearly doubling the previous estimate (Supplementary Data 10, **11**)  Supplementary Data 11
Genes (230): ARSI, DAPK3, FCSK, PRMT8, ZNF268, RGMB, DMWD, ROBO2, PRPS2, RABGAP1L, RIMS3, CSNK2A1, USP16, IL12RB1, PPP2R2C, MORN4, SCN10A, SMAD2, IVNS1ABP, DNAJC13, ARHGEF4, RETSAT, MYBPC2, GC, USP8, ARHGAP35, LIMS2, BRMS1L, HIRA, CYP21A2, CDH9, ACTB, MTOR, DPYSL5, CRACDL, PTPN11, MYOM2, POLE, IRF5, COLGALT1, TRMT9B, FLT4, TBC1D20, PLXNA2, DALRD3, LDLRAP1, ELN, KCNJ5, EFNB3, SMURF2, WASHC5, ALPL, NAGA, PGM2, COPB2, ZNF184, PQBP1, NUP62, PCBP3, CLUH, AKAP13, DSCAML1, ANKRD50, TP63, TJP2, GPRC5C, DYNC1LI1, MYO7B, FAM124A, KMT2C, LNX1, KSR2, ZDHHC18, DNAI7, EIF5B, GATA4, EXTL1, SYBU, UNC5B, SPIRE1, DENND2B, STAB1, FN3K, MYBPH, CCNL1, TPCN2, RYR2, CYP2U1, KLF2, RYR1, MCFD2, ZNF672, COL7A1, IL3RA, UBE2V1, DISP1, GALK1, POLQ, TMEM67, KIF15, DYNC2I2, PRPF8, NEK1, ZNFX1, CDKN3, AMELX, EXOSC4, ADGRB1, OXR1, WWTR1, GRIK3, AGAP1, ATP6V0D2, ELL2, MAP3K3, RYR3, ZNF766, SLFN5, NPHP3, FAM135A, CUL3, TBX18, MMADHC, FOXI1, COX18, GAD1, CRAMP1, TSC1, ZNF607, GDPD4, PXT1, ACBD3, POGZ, FAT2, KCNQ1, PCDHGA2, STK38L, CHD7, BARHL2, NOX1, MKRN2, ATM, RXRA, MX1, LRRFIP1, GET3, HR, EPHA7, NAXE, OTOP2, SGCZ, CUL4B, AIFM1, OCA2, PHRF1, CATSPERG, LAMC1, DNAJB7, KCNJ12, MAP2, UHRF2, GATA6, PAPPA2, LRP2, INPP5E, EMC1, GABRG3, STX1A, RECQL5, GNE, IL31RA, INTS6, ZNF407, UBR4, ANKAR, GDNF, MAP1B, CYP11A1, CNTN2, BMPER, CDHR4, NAA15, MED20, ALK, MAST2, IQCB1, NCOA3, IAPP, LRP1B, COL15A1, NTM, OPTN, GREB1L, TECTA, SH3BP4, SCAP, TNS1, CCSER1, KNOP1, CTDSP1, MAP1LC3B, SERTAD4, NOTCH2, LTK, UPP1, BRIP1, DOK4, BRWD3, EIF2AK4, JAG1, BBS12, BRAF, NHLRC3, IL1RAP, FRMD3, MYOF, SLC26A2, ABCA7, ZNF623, EHMT1, THADA, DNAAF4, AKAP12, TBX5, CORIN, LHX2, KCNJ16, TFE3, ITPR3, EDNRA

Column: 41467_2020_20847_MOESM7_ESM.xlsx-data-Unnamed_5
Caption: utility in real genetic studies, we obtained germline de novo missense variants (DNMs) from 26**4**  Supplementary Data 4
Genes (1327): GARNL3, MYH6, RAC1, DOCK4, APBA3, GAB3, ATF6B, TAF1L, ECE1, CADPS, FAM135B, EYS, BAG4, KCNJ15, NXF3, ADAMTS17, ENKD1, ZDBF2, CDK13, MKRN3, ZNF436, SLC47A2, OSBP, BEND3, TRIM6, CATSPERT, RSPO3, APOBEC3C, IDH3B, SDAD1, ELOVL6, PIDD1, CCAR1, SLC27A1, RPRD2, DMXL2, RFC4, ZNF106, SYCP2L, MAN2C1, MASTL, JMJD7-PLA2G4B, PLCD1, CAD, CATSPERB, TGFBR3, SOS1, MYOM2, MRM2, COL6A6, AXDND1, GUCY1A1, POLL, CLDN4, ATP6V1B2, CNGA2, PGBD3, NKAPD1, IKZF5, TIAM2, ZNF513, TUFM, GJA1, UNC5B, NKD2, LILRB5, TJP2, VPS53, BRINP3, IPO4, UBXN2B, CA3, DSG2, APOB, ANO10, ABCA13, PHIP, ROCK2, DENND2A, CACNA1C, ROBO2, C7orf33, PAFAH1B3, BRWD3, RAB10, SDK1, VWA7, GPT2, DNMT3A, FOXI1, LRTM2, TEKT3, SESTD1, CDR2, WDR93, CC2D2A, CCNL1, B3GAT3, N4BP1, ALPP, MROH7, UBR3, MMADHC, BRIP1, ATG2A, MYCL, RHAG, GPR156, STAG2, EDEM1, SLC5A6, ZSWIM6, MEGF6, GPRC5B, TMEM214, RAF1, DCLK1, TRIM10, SSH2, ERRFI1, OCA2, KCTD9, MOV10, NLRC5, KCNJ14, PAPLN, USP4, AAAS, GC, TECPR1, TOM1L1, AKAP13, STAB1, CRACD, RUFY2, ALPL, CNTF, PLBD2, ZFC3H1, RRAGA, BRWD1, TBX5, RHOD, CUL1, ZNF184, HELZ, CCDC13, MAST3, USH1C, EIF4G3, ATRNL1, NRG3, NCALD, MALSU1, CTNNA1, SNX14, COL7A1, RAB8A, HERC2, HIP1R, PFKP, CR1L, WNK1, NHLRC3, SHOC1, GPR20, ZNF408, POLR1G, KCNH3, PEX1, SLC30A5, IFNA4, AHCY, RIMS3, ASB17, DLGAP5, IL12RB1, RAB2B, KLHDC4, LRRC42, FBXO4, OBI1, CYP21A2, UBTF, EHBP1, AMELX, PAPOLB, KCNQ2, KIF5A, SEPTIN4, SPATA2, MARCHF5, ZNF502, PLEKHS1, BRAF, IL11RA, MAP1LC3B, DGCR2, PCLO, TARS2, ZNF853, RPEL1, TTK, CST4, SMAD2, EIF3H, WAS, NUP210L, BCAP29, FIP1L1, CPA2, DGKA, ABCB6, CNOT6, KAT6A, FAM76A, LMAN1, ACTRT3, ANO3, IARS1, FN3K, TRIM41, OTOA, QTMAN, PRKCH, ACSL1, ZSCAN12, GRAMD4, JDP2, CD300LB, AREL1, ADGRE1, ZNF221, URB2, NAALADL1, DMWD, SACK1G, C9orf50, NR1D2, EBF2, FGF12, COG2, OASL, BRD4, SNAI3, BLTP1, WASHC5, TNFAIP1, LRRC37B, OR14C36, ITSN2, C1orf94, TBX1, PRCP, AIFM2, INPP5E, VPS13B, TMED10, ALS2, SIRT2, HOXD10, ITPR3, DSEL, OR2Z1, B3GNT7, ARHGAP44, PCDHA6, PPIP5K1, SCN9A, DDIT3, IDI2, ALPK2, PIK3R2, MECOM, ERBIN, LCE4A, CORIN, UTP20, ELP2, TOP1MT, HAP1, EPN3, DMXL1, MYO5A, KIF11, PKP2, ABCA8, CLSTN1, DNAJC5B, KLK4, CYP26C1, MRPS31, ZNF234, ALPG, BOD1L1, TAF4, PAX4, CFH, DSC1, GLIS3, ABLIM3, MAPRE2, TJP3, PREX2, CHAD, RASA2, RNPEPL1, XPO6, ZNF746, NOX5, NAGA, FEZ1, ZHX1, LMBRD2, NUB1, NAV3, TNS1, PSME1, C22orf39, SBNO2, SLC6A9, LARS2, CPD, LRPPRC, DSCAML1, C1RL, OXSM, PPP1R12A, BMP5, MYEF2, EGR1, DGUOK, ADAM7, CAPG, DHX8, DDR2, ZNF563, DNAH10, COPA, NPNT, UBXN11, KIF14, SUPT6H, DLC1, ZNF34, ARHGEF16, RPS6KA1, DCXR, LIG4, TRPS1, MARF1, ACKR5, SCN4B, UNC13C, RBBP8NL, USP44, SPG7, ADAM32, BCL2L11, PIAS4, HMCN1, PPWD1, MYH8, ANKRD50, ASCC3, AGBL4, BSG, WAC, ADAMTS2, RAPSN, DPYD, SP110, TIMM10, GJA10, CTDSPL2, MSH5, COLGALT2, OR1L3, DEF8, TRPV4, GAN, KSR2, UBR5, CASP9, EDC4, RANBP2, KIF5C, MTMR3, SPPL2C, OVGP1, EXTL3, SMCR8, DDO, LIMS2, NOS3, ZNF829, ARHGAP42, PER3, NEBL, DAPK3, MYO7B, PTBP1, FAM8A1, LZTS1, URGCP, ZNF32, DNAJB7, CRLF3, LDLRAP1, PAK3, MLANA, ZNF281, CYP2J2, SETD5, SERAC1, TGM6, SUGP2, ALDH3A2, COL20A1, PRP4K, PPP4C, SLFN12, TRIM28, UTP14C, PRPS2, CDH13, MRPL1, IMPACT, OR8B4, SNAI1, GRIK3, ADGRB2, PIK3CD, ANKH, TOM1, MAGEE1, GLYAT, GNA15, EVX1, BUB1, EFR3A, CPA3, DEFB128, TDRD7, ABAT, KLF4, ADAM33, ADAM18, RIMS1, LRRK1, MAK16, PPP2R2C, DROSHA, SELENOI, DDB1, ITGB7, BARHL2, ANKRD1, OBSCN, CAND1, TECPR2, PLS1, DDX60, ASPG, ZNF254, PHAX, PNPLA3, SPEN, ZNF548, TRIM65, AKAP6, CDH12, HEY2, RIT1, HK2, BTBD6, EHMT1, CDC42EP3, ACTB, SLC12A9, MAPK15, ERF, CDADC1, TUBGCP2, NBAS, PLEKHA5, ZBTB49, KDM4E, PLD2, ICE2, UBE2H, OR10H5, ERP29, SNX9, CYFIP2, SMARCA1, BACE2, ATAD3B, CBX8, GART, C10orf90, BPTF, MAMDC4, CLNK, ACY3, OBSL1, CHRNB4, AGAP1, ANGPT4, AIPL1, PFDN2, OR52I2, TP63, CYP11A1, MYBPH, VSIG1, ENTPD3, FGF14, LRBA, DLL4, RGL3, INPP5D, ADGRL1, ZNF875, LCA5L, LRP2, SYTL3, C1QTNF2, CNGA3, PI4KB, NSD2, ZNF441, DBF4B, RELL2, VEGFD, IGDCC4, CDHR4, PAPSS1, TMTC2, VPS4B, QNG1, EFHB, IL19, ZEB2, ZAN, SI, CACNA1A, HYAL4, CPOX, WDR90, MYO1G, TMEM161B, EXD3, ASAP3, CRYBG2, NAA20, ZNF646, TM2D2, OSGIN1, INTS6, ZSCAN20, OR2B2, STEAP3, FAM174B, SCAP, ZNF224, ABCG1, RASSF9, DISP1, SCN10A, PCOLCE, PAFAH1B2, GALK1, XRCC5, COL5A3, TOMM40L, COL15A1, SLC26A8, NKX2-2, IL12RB2, ZNF418, RYR3, DDX3X, BAIAP3, MYOF, FABP2, ZFHX3, SLX4, APBB1, DNAAF4, KLC3, SLF2, PCDHB1, PYGL, HSPG2, NUFIP2, FRMD3, SELENOW, FILIP1L, NALCN, RHBDF1, DTX3L, RABGAP1L, UFL1, LDLR, U2SURP, CCT3, DSTYK, KCNH5, FADS3, NRF1, SEMA3C, PES1, PRDM1, RYR1, RNF14, OR6C65, KMT2C, HAUS3, PHF20, IL31RA, SLAMF6, FHL3, ZNF175, C6orf120, CLK3, CDHR2, GNPAT, MMP25, KIF15, CD2, PDGFRB, ERLIN2, ADAMTSL2, C12orf56, CRB1, WDR17, NEK1, PAPPA2, ADAMTS16, SSC5D, RECQL5, MAN2A2, CHD4, CCDC158, JAG1, MIGA1, ERI2, FBXO31, CHL1, RAP1GDS1, ITPRIPL1, ANKS1B, MAP10, ALX4, BRPF1, CACNA2D4, SFXN5, FGFR3, RPS5, PRRG4, PCSK5, GOLGA5, PELO, RASGRF2, AGTR2, DALRD3, IFT140, PI4KA, ARHGAP9, RTP4, POLE, PSMD6, MGA, TEX15, CCM2, PROCA1, ITGAE, CORO2B, DLG2, RIOK1, SLC15A2, NEURL4, MED13L, NLRC3, DDX51, DHX58, STXBP5, IRF5, ZNF878, RHOT2, MKRN2, ADGRL3, RNF10, DGKD, TMEM54, IAPP, PDCD1LG2, ZNF638, ZNF814, LRRC45, ATIC, KCNC4, KIAA1549, AGO3, TOGARAM1, UMPS, KRT1, TASOR2, RXRA, PLPPR3, CRAMP1, ENPP5, WDR7, UGT8, BICD1, FIG4, HDDC3, FAXC, NSD1, PEG3, HIVEP2, UROD, KRT13, MYOM1, RMDN1, SLC45A4, EPS8L1, OSBPL9, LTK, CCDC185, NUP62, FAM110B, METTL25, DSE, AMZ2, FAM135A, RASGRF1, FAM124A, IL1RAP, AGPS, NOTCH1, EFNB3, ECE2, CCDC88C, LDAH, BOK, DDX10, MRAS, CERT1, MAML2, DPYSL5, NOX1, FAT4, DVL3, NOS1, STXBP6, PCDHGA2, LRRC66, DIDO1, PLEKHO2, PMS2, FBXO10, XPC, MYL2, FOXRED1, ANK3, TSGA13, CFAP276, TTC14, LRCH4, RSPO1, NAT10, HECTD1, CUZD1, USP1, GDNF, TAGLN, TUBB6, FNDC1, ZNF764, MAST2, MED12L, AKR7A3, ECPAS, ANP32A, ELOF1, ENG, TRIM47, RAD9A, NR6A1, ZC3HAV1, AFF2, NEB, THBS2, TMEM138, ZNF277, CBY1, TSPYL1, IRF2BPL, LONRF1, NCKAP5, TRIM37, TRMT13, ALS2CL, CCDC92, DUSP23, RPS6KC1, LRRC43, EML3, ZNF528, ACOX3, MICALL1, CCR4, DHDH, TRAIP, TBC1D4, TAF1, ZBTB7B, TARBP1, ARSI, FAM171B, ARID1A, MYORG, GNE, TOP2B, PQBP1, TMEM127, RPUSD4, POLR3A, CDC42, LGALS4, PGGHG, FERMT1, UBC, PHPT1, TSC1, PSTPIP2, ABI2, SMARCC1, RPTN, WARS1, OGFRL1, RBP1, ARMC3, GLYR1, AKT1S1, PDZRN4, ZNFX1, KIF26A, CUX2, ZNF704, ANGPTL5, SLC17A4, DNAH9, FLNC, FCHO1, DISP3, MICALL2, CNKSR1, BAZ1B, ATP2A2, RPS6KB2, CRTC1, PEAK3, CNTN2, PPIL1, FAAP24, LZTR1, TMEM67, PDE3B, SLC22A10, PHYHIP, CELF3, WDR86, SMCHD1, AGO2, ATP4B, SPATA4, MTHFSD, UQCRC1, SPTA1, CBLC, SHROOM3, CFAP44, IQGAP1, KCNH6, RDH5, N4BP2, ADH1B, FAM161A, FAM124B, ARHGEF10L, XRN2, HIP1, KMT2A, NARS1, TRIM62, FBN1, CALML6, NEK10, QTRT1, SESN3, NOP2, ORC5, SUPT5H, GDA, TAS2R14, UBR4, SEPTIN8, AMPD3, TULP4, DAAM1, ZNF782, DLEC1, GABRG3, CABIN1, YWHAB, WDTC1, HECTD4, MYOZ3, LRRIQ3, DPT, KRT3, RRAD, SLC30A4, SLC29A1, BACH2, INPP4B, PCDH1, HTATSF1, CR2, CYP4F11, ZBTB10, PRPF8, TEX14, TRRAP, RGMB, PSPC1, DNAH6, VCAN, PRMT8, PCDH15, E4F1, MBOAT2, NGFR, HSD17B4, PTPN11, TOB2, EIF2AK4, KCNJ8, MSC, CTSK, POLRMT, SNRNP35, PTAR1, SF3B3, PIGM, ADGRV1, CDKL2, UVSSA, JAKMIP2, INTS14, ABR, CDYL2, OPRM1, STK32A, RFLNA, KMT2D, MDC1, MORN5, COLGALT1, KCNMB1, GATA3, SKAP2, INSC, TTI1, TPD52L1, WDR45B, ZC3H12C, DDX19A, FREM2, OR9K2, RPL15, SCEL, BCL9, ITM2A, PFKM, TAB2, MAGEC3, NAA16, ZNF652, HCFC1, LNX1, LOXL2, SORCS1, NLN, SERPINA3, MREG, SLF1, CEP290, PSMC1, KBTBD12, NOP58, PCNT, SLC44A5, LARP1, MORC3, LRP1B, FGFR2, GCOM1, EMC1, OFD1, LAMB2, MKI67, KCTD20, TRIM63, CTNND1, GCDH, YBX3, NRROS, ACE, COL4A2, TM4SF20, KNL1, ZNF214, MLF1, BLNK, FSIP1, HR, DUSP8, CYP2U1, PVALB, WWC1, KIF5B, PRICKLE3, NLRP7, MAGEF1, KCNQ1, ZC3H6, MAP1B, RYR2, FAN1, CACNA1E, AFG2A, CNDP1, ZNF233, SMG6, SHTN1, PCDHGA3, KLF2, UBE2B, UGGT1, TMEM63A, GPRC5C, DPY19L1, DMBX1, PLD3, COPB2, POGZ, PYM1, ELMO2, MYH7B, WIPI2, RGS20, GAD1, LRRC32, PCNX2, SETD3, KAT2B, B3GALT5, ZNF576, SBNO1, PSMD8, TSHZ1, ACER3, EPS8L2, ERBB3, DHX35, SEL1L2, KAT5, KRTAP20-1, PZP, NAE1, JUP, KMT5B, DCAF4, RAVER1, CLK1, GABRP, UACA, ELAC2, TLN1, CMKLR2, TWF2, EEPD1, VPS13C, ATP2B4, NCOA3, HMMR, TGFBR2, ABCA4, BBS12, TMPRSS2, SIX4, CSNK2A1, DHX38, ERBB2, NPHP3, SLC26A6, NADSYN1, ALOX15B, HEPACAM, ADGRG6, VANGL1, WDR37, ZNF346, TLK1, MPI, SLC22A4, ZW10, LNPK, PIAS1, VPS39, LAMC1, CNTN6, ZNF248, MYRF, LOXL3, ZNF607, NYNRIN, ZNF544, SDC1, PRMT2IP, NUCB1, KCNJ12, PAGE1, EDN3, NFKBIB, ESAM, NF1, ABHD12B, NCAPD3, FZD3, SGCZ, DNAAF9, AMT, APTX, HOXA7, ELAPOR1, OPTN, KANSL3, GGN, HID1, TBC1D1, ITPRID1, TTYH1, CYP3A4, CEP162, DOK4, CCDC112, SEPTIN3, ANXA6, PKN3, DNAH8, FGFR4, OR2D2, JMJD1C, OR5M1, CD164, LENG1, PLEKHA3, CTR9, UGT1A6, FRZB, PCDHGA11, SAP18, GRIN2C, CLIP3, FBN3, POMP, CTAGE1, UMODL1, SMNDC1, XIAP, TFIP11, CCDC82, TGM2, PKHD1, MRPS27, SLC10A7, EML5, BPIFC, NEMF, DFFB, ASTN2, CFAP57, ITGA4, KIAA0753, GTPBP1, ADAT1, DIP2C, RFX2, PSMC4, LPA, GPATCH1, PPP1R3C, RS1, HELQ, HLTF, GPR162, FMN1, ZNF79, MSLN, CNPY4, IL36R, ANKAR, CDKN3, ARFGEF2, ZDHHC18, ITGA7, ARHGEF4, CDH20, SCAND3, MAP7D1, ADGRF5, MED24, NCOA1, EPHA1, STK38L, SRPX2, SLC15A3, DLD, RPL10, HUWE1, BMS1, ACER1, MYBPC2, CENPE, SLC7A14, ZNF41, SLC17A5, HEPACAM2, RBFOX2, SPRY1, EXOSC4, CLUH, MAPK8IP3, RPL29, ATM, PTPN13, SLC30A3, USP35, KNDC1, AHNAK, LVRN, PPFIA3, PRKD1, UHRF2, ZNF675, CRB2, CHD7, PTPN3, VPS35, OR4B1, MAP2, ABL2, SLC6A3, KRT15, LPIN3, AACS, NAB1, ABCC2, CD86, EFHD2, CDH9, ZNF37A, TMED1, PHF20L1, FLII, ABCA7, RPS6KA2, NOD2, ATCAY, PPIB, LAMA1, ZNF500, SIGLEC5, CHMP4C, EXTL1, RCC1, SEZ6, MPZL3, TMEM38B, DYNC2I2, AGAP3, NPRL3, KCNJ16, NEURL2, PPP1R3A, RNF133, WHAMM, CALCRL, SLC22A1, CUL4B, CRIM1, NCOR2, C8orf44-SGK3, LAMB1, SLC9D1, EML6, WDR74, TNRC18, FAM217B, SAMD8, FARSB, CEP250, GALNT11, ATRX, HAO2, NOTCH2, TECTA, MLH3, ACADVL, TTC21B, UNKL, OR13D1
